Paper: PMC13740942
Source: Rummagene, which extracts columns of genes from supplementary tables. Genes are given as human symbols even where the study used another organism, and not in the table's order.

Column: ADHM-15-0-s001.docx-2-Primary_antibodies
Genes (10): AMACR, AR, DDX5, EGF, FOLH1, KRT5, KRT8, PTEN, STEAP1, TPT1
